Source: Rummagene, which extracts columns of genes from supplementary tables. Genes are given as human symbols even where the study used another organism, and not in the table's order.

Genes (10): CHRNB4, CHRNB3, CHRNA5, CHRNA3, CHRNA4, CHRNA2, CHRNB1, CHRNA7, CHRNB2, CHRNA6
Column: nihms289948.nxml--Gene; nihms289948.nxml--Unnamed_0
Caption: CHRNB2 by both the allele sharing (P=0.02) and weighted allele sharing (P=0.01) MDMR tests (**Table 4**)  nAChR gene common and rare variant association with nausea severity at 21 daysGeneCHRNB2CHRNB22CHRNB23CHRNA2CHRNB3CHRNA6chr8p114CHRNA7CHRNA5CHRNA3CHRNB4chr15q25.15CHRNB1CHRNA4

Paper: PMC3405554
